Paper: PMC11818109
Gene lists read by software from the paper's tables and supplementary files (Rummagene). Names were converted to human gene symbols, whatever the organism studied; row order is not kept.

Column: 12913_2025_12364_MOESM4_ESM.docx-17-C2
Genes (5): C3, C4A, C5, C6, C7
